Paper: PMC6503771
Gene lists read by software from the paper's tables and supplementary files (Rummagene). Names were converted to human gene symbols, whatever the organism studied; row order is not kept.

Column: JOMFP-23-82.nxml--Genes
Caption: criteria (P < 0.005 and fold change <3.0), CCNB1 and TGFA were found significant [**Supplementary Table 2**]  Gene Expression in Fold change for Tumor compared to normalATMATRBCL2CCNA1CCNB1CCNB2CCNCCCND1CCND2CCND3CCNE1CCNE2CCNFCCNG2CCNHCCNKCDC2CDC20CDC25CCDC34CDK2CDK4CDK5CDK6CDK7CDK8CDKN1ACDKN1BCDKN1CCDKN2ACDKN2BCDKN2CCDKN2DCHEK1E2F1E2F2EGFRGADD45AMDM2MKI67PIN1RB1RBL1RBL2TGFATP53TP53BP2
Genes (35): CDC20, RBL2, CDK5, CDKN2D, GADD45A, CDKN1B, MKI67, CDKN1C, CDK2, PIN1, CDK7, RB1, CCNG2, CCND3, CDK4, CCNK, CDC25C, E2F2, CCNH, E2F1, CDK8, CDKN1A, BCL2, EGFR, CCND1, ATM, CDC34, CDKN2C, CCNE2, RBL1, TP53BP2, ATR, TP53, MDM2, CCNC

Column: JOMFP-23-82.nxml--Gene_name
Genes (46): CCNH, ATR, TP53BP2, TP53, CCNE1, CCNG2, CCNB1, CDKN2B, RBL2, EGFR, RBL1, CDKN1A, CCNF, CDC34, MDM2, MKI67, CDK8, CCNB2, CDC20, CCND1, CCNA1, RB1, CDKN2C, CDK2, TGFA, ATM, PIN1, CDKN2D, CDKN1B, CCND3, E2F1, CDK7, CCNC, CDK4, CCND2, CDK5, BCL2, CCNK, CDKN1C, CCNE2, CDKN2A, CDK6, GADD45A, CHEK1, CDC25C, E2F2
